Gene lists read by software from the paper's tables and supplementary files (Rummagene). Names were converted to human gene symbols, whatever the organism studied; row order is not kept.

Genes (870): MAF1 CSPP1 RABEP2 DPM1 ATP6V0C TRIM23 KCTD9 SLC25A35 RNF141 RP2 DYRK2 CEP83 CARNMT1 ADM2 ZNF639 GORAB ASB16 CUL7 NECTIN2 MOB1B ZMYM2 USP32 SEMA5B ABCD3 ARL6IP6 BLTP3B NFU1 ERP29 SPOPL INPP4B ARHGAP12 CHAC2 UBLCP1 ERGIC2 EFCAB7 CAPNS1 GNG10 LEPROT AP1AR IMPACT USP1 STRN3 GOLGA4 UCHL5 UBXN4 CDK5R1 FLNA ZFPM1 CD300LG STK26 FAM169A RB1 TMTC3 ZCCHC10 MAP4K3 MRPL3 SMIM13 C1GALT1C1 ZNF184 USF2 LCORL TMEM87B JAK2 PHAX TDP2 DMXL1 MAN2B1 PCMTD2 PACS2 MYO5A ENO1 AJM1 SHOC2 TRUB1 RNF139 LPGAT1 SGPP1 RNFT1 PLEKHA3 ARHGAP5 PPP4R2 KRR1 OTUD6B ANKRD13C ARL13B CORO1A OSGIN2 FXYD5 CCDC88B BBS10 RNF6 RFC5 PPM1B TCF12 ARL14EP PKD2 AKAP7 PSMC6 ARFIP1 ARID4A PAX8 CD40 CD69 RPAP3 BROX SUCLA2 PRKAR1B YTHDF3 ACSL3 IMMP1L FUNDC1 CAAP1 NEK7 LYSMD3 C2orf69 POM121L12 MAD2L1 SLC38A5 KPNA5 UTP23 RANBP6 DEK CDK17 GRIK5 PIGT ERV3-1 BAZ2B SREK1 MICU3 THAP5 CDC42EP4 RAB18 IKZF2 IRAK3 CAPZA2 SAMD8 MFSD12 ASPHD1 APC SLC5A5 RCOR3 HERC4 BAG6 DHPS ESF1 CRMP1 SLMAP NAPA BRWD1 VCPKMT EPS8 SLC35A1 NAB1 INSIG2 CD2AP B3GNT2 RLIG1 KRABD3 THAP12 CACNG4 HMGCS1 GON7 MIIP SENP7 SCRN3 PHF14 SLC19A2 DERL3 MASTL ACKR3 DCP2 LBR VBP1 ST3GAL6 ASCC2 UBE2D1 BRMS1 CUL5 SEMA4A SVIP GMPR SLC6A17 CHD2 ATAD2B COLGALT1 ZMYM1 TC2N GIN1 CPEB2 UBE2J1 SIRT3 COPS2 DCUN1D4 CASS4 CHIC1 SYNJ1 CCDC126 PAQR3 LY96 GCA HINT3 TMA16 ZFAND1 TIMP1 SCD TBC1D22B NAT1 USP45 OXR1 PYROXD1 E2F2 RARG ADAM10 OTUD1 TIA1 CHUK COMMD8 HAT1 C6orf120 NRM HSPA13 TFEC ANKRD53 SPTSSA TMEM181 ANKRD36 PCMTD1 MBLAC2 UBL7 ZEB2 SLC35B3 TMEM123 SPEN EHMT2 TVP23B CASP8AP2 CCDC186 GRN EMC10 MARCHF7 ZNF440 RAP1B TRAPPC6B GRK6 MINPP1 ALDOA CSNK2B CD79A RIPOR1 PLEKHF2 CREB3L1 MINDY2 RBM38 NAA15 RCN2 ITSN2 TANK BCL2L1 LONRF1 LYPLA1 RNF123 CYB5R4 TBC1D10B P2RX5 ZNF680 NFYB PIGK FAIM TSNAX SAXO6 TRMT1L SLC25A40 DPH3 PLEKHA1 CNEP1R1 GPATCH2 TMEM263 RASSF7 SMC4 SNX16 KANSL1L SLC34A3 CRTC1 DOCK4 IFT80 PRB1 SMCHD1 PTBP2 ATAD3A PIKFYVE AEBP2 IMPA1 CLK4 DYNLRB1 PYGB IPMK ADAP1 ADAM15 ZDHHC17 ANP32E PNPLA2 NIPSNAP3A PDP1 MTMR6 RLF CYP4A11 SETD5 CXXC1 SLC26A2 CD226 TSLIG2 ZFYVE16 MZT1 PPIP5K2 C1orf52 ZNF92 TMEM209 HK1 THAP1 NMD3 ZNF684 KCTD18 PDGFC ARRDC3 PTPN22 FAR1 WNT10B GLS ZZZ3 CEBPZ ANKRD46 FNDC4 PTAR1 TMCO1 MANEA ZDHHC20 B3GNT5 NABP1 SUCO AASDHPPT WNT7B POC1B HMCN2 DACH1 CEP135 PCNX4 TRPM6 NPRL3 ANXA3 PDIK1L ODR4 ZMAT1 GPR34 HLA-DPB1 PTGS2 CAPN7 CETN3 LMBRD2 DNAJB4 PIK3C2A FAXDC2 CNN2 TRAPPC13 TMEM65 SIKE1 LAMTOR3 ATAD1 SLC12A2 EIF5A TWSG1 RAB33B LZTFL1 MAPK6 ZNHIT3 SACS PDCD4 SNX4 ORC4 GABPA STK38L ALCAM ZBTB26 MIGA1 CIZ1 SLK SLF1 ASNSD1 CCDC88A ATF1 YPEL3 FGL2 INTS2 NXT2 BBS7 GASK1B HIPK3 GMCL1 TBC1D15 PMAIP1 TGM2 CMTR2 ZNF22 TRNT1 ABRAXAS1 TOGARAM1 PGGT1B IKBKG NCF4 TMEM135 KLHL2 RSL24D1 PHF6 ITGAV PHLDA1 CCNC HDGF TENM1 FAS CTDNEP1 SCAI GPI MBNL1 AP2S1 LPAR6 TMX1 LRRC43 GOLM2 RHOG RAB8B SEMA3C ZNF224 HMGB2 RFX3 WAS BLZF1 DR1 GIMAP2 IRF2BP1 AK9 HLTF TMEM128 CCNG2 EVI2A LMF2 HAUS6 LEMD3 ZNF107 NLRX1 DCAF13 EPHA8 TMEM64 ZNF268 MPG GET1 SAMTOR IKZF5 MDFIC CAMK2B NAMPT HYCC2 ATP8A1 STARD3NL ZNF566 GRHL1 SLC4A7 HSP90AB1 RHOD EPOR ZNRF2 ZRANB2 HM13 HAUS3 SLC35A3 SREK1IP1 ZNF273 RECQL CCDC33 FNDC3A CNIH4 IL17C DNAJB14 KRCC1 CHML EPN1 FAM241A GPR65 DCK SLC35A5 ADRM1 POT1 ARHGAP18 SHPRH RAP2C UBR1 PCNP SGMS1 LRRK2 MYBL2 AGTRAP FBXL3 SMIM15 FIGNL1 STAU2 NFE2 BIRC2 CD276 ETNK1 RPS6KB1 PPIL4 GPAA1 MT1HL1 CCDC82 CASP3 PHTF2 SERINC1 ZNF140 PIP4P2 PLCXD2 CEP44 KIN RAB2A UBR3 FAM76B TUBE1 CD46 FZD6 DMWD NXPH3 HGH1 TSSK3 SP3 TRPM7 PLCB1 ZNF598 HIPK4 ATP11C ENPP4 RAB28 CREBZF ZNF780A GSKIP CD58 TWF1 RGS18 BLOC1S2 CEACAM19 SMOX ZNF83 ANKRD52 GBGT1 CRYZ RNH1 EXOC8 PSMF1 MSRB3 EIF3K FLVCR1 DCPH1 MAP3K8 SPAST GPBAR1 SLC35F5 NDUFA5 ABHD3 MAP7 SMARCA5 ATP8B4 TXNDC16 MS4A3 SLC30A1 SGMS2 N4BP2 FBXO3 NUDT21 ATF2 RCBTB1 SOX15 PRKCSH NUDT15 CDKN2AIP ZBTB6 PPP1CB BORCS7 SCOC IKBIP MT1G STAG2 IGF2BP3 ZBTB38 VPS52 UFL1 DNAAF2 RAP2A PDLIM1 ZNF644 TMEM168 CCDC14 PTX3 UBE2W GALR3 ZNF765 BAG4 CASD1 PPP2R1A TFAM TRMT11 C9orf72 OBI1 MPV17L GALNT7 ATP6V0A1 ARMCX5 MBOAT7 MICU2 SGSM2 SRP9 C1D ARHGDIA EEA1 MIER3 CCDC91 ZNF267 SPAG1 SBNO1 LYPLAL1 ITPRID2 HS2ST1 LACTB2 DYNLT3 SLA2 FPGT CGRRF1 TMEM120B AATF SH3GLB2 LRIF1 CIPC EIF2AK1 E2F3 CEP95 POLK RASA2 ATP5PF ZNF567 ABHD13 LMF1 RCHY1 ZMIZ2 SEPTIN10 LYSET PHLDB2 DEFB124 TMEM161B ZNF654 SNX13 IL18R1 PTH2 MTHFD2L SYNGAP1 FMR1 EIF5A2 PAK4 AHR BMP7 TIGD7 CRBN KLRC4 RNF138 ESCO1 CYBA DIPK2A UQCRC1 CD27 RWDD3 EDEM3 SNTB1 CLEC4D TAF1A EXOC5 UBE2Q2 SENP6 ADAM9 CSNK1G3 ENPP5 ZBTB41 NSUN7 MEX3C RPUSD3 IER3IP1 NCEH1 SNRPB GDAP2 MON2 SPIN4 PPIG RORC GAMT NAP1L2 SPATA24 TMEM170B SAP30 ATOSA MRPS28 SEC24A GRK2 GRAMD1C C15orf40 CPNE8 DIS3 SDF4 RRM2B ZNF367 INO80B HCFC2 MAP3K7 RFXAP MYSM1 C21orf91 L3MBTL2 CCNT2 E2F4 PTK6 SEPTIN12 ARID4B ABCB10 ACAP1 POLI WASHC4 SKIC3 RCOR2 BCAP29 PKN2 PGD HEATR5A NECTIN1 ABCE1 ASPH CDK8 AKR1E2 TAF13 EMC2 PM20D2 NR4A1 SDC2 NHS PIGA PRMT3 BTNL9 STXBP3 EXOC3L2 TMOD2 CXCL8 SNX10 ATG4C ACACB ACADM COQ3 ARF3 SPATA31H1 MYNN BMPR2 CACNG6 MTHFD2 RB1CC1 PAPOLG ZNF708 TTC33 TGFB1 MYOD1 EOGT SC5D MPP7 ECT2 YEATS4 POLR2K MAPK12 ST8SIA4 TRIM59 BCLAF3 IFRD1 NAPG RWDD4 MPP1 TNFAIP8 ZMYM5 NDUFA3 HYCC1 COIL RPE TMEM126B ZBED8L NEK4 CRB3 C5orf24 SGTB VIPR2 MIS18BP1 NUP54 MBNL2 TOMM5 BACH1 DDHD1 ABHD5 ZNF800 TMX3 BKGD HPGD FCHO2 GPCPD1 LIN7A ZNF292 KLK3 HACE1 SEC23A KLC3 RSPH3 RBM12B BCL7C SCAMP2 GPAM AGL ELMOD2 PET117 ATP13A3 IP6K1 PPP1R12A RECQL5 GSTP1 NUP35 TXNDC9 SLC25A24 HNMT ZNF468 HAUS1 VMP1 SKIL IBTK SNAPC1 VPS51 PROK2 GOPC BDP1 ACSL4 COG6 SLC38A6 SLAIN1 MRPL19 DNAJC10 OXER1 DNAJC1 ETAA1 PIBF1 MAN1A1 SLCO4C1 TMEM161A ANKRD12 UGDH KIF21A SPRED3 OSBPL11 ATE1 ITGA4 CAPZA1 TGFBR1 ZNF138 IGHMBP2 ZBTB1 COPS5 TPSG1 RDX
Column: Table1.xlsx-Figure_2B-Unnamed_1

Genes (74): TACR1 HTR6 NOS1 ERBB2 CACNA1G SLC25A5 PLCD1 GNA15 P2RX4 PTK2B P2RX2 GRIN2A AGTR1 CALML3 CACNA1E CAMK2G PTGER3 ITPKA CACNA1D GRPR SLC25A6 SLC8A2 ATP2B2 AVPR1B CHP1 GRIN1 ADCY1 CHRM2 PTAFR PLCB2 ATP2A3 CALML6 TNNC2 NTSR1 SLC8A3 ADCY3 MYLK2 CACNA1C CCKBR TBXA2R PDE1B ATP2B3 PLCB1 TACR3 GRM5 HTR4 BDKRB2 DRD5 CAMK2A P2RX5 PTGER1 TACR2 ADRA1A ADRA1D P2RX1 SPHK1 ADRA1B CACNA1S PLCD3 ADCY4 GNA11 LTB4R2 VDAC1 ITPKB CACNA1H CAMK2B PHKG2 CCKAR CACNA1F PLCG1 PRKCG SPHK2 AVPR1A CACNA1I
Column: Table1.xlsx-Figure_2E-Core_enrichment

Genes (6): CASP3 TFAM GABPA CXCL8 TGFB1 ERP29
Column: Table1.xlsx-Figure_3C-Unnamed_0

Genes (13): RORC CSNK2B FAS GSTP1 RB1 RCN2 CXCL8 COPS5 TGFB1 EHMT2 JAK2 AHR CASP3
Column: Table1.xlsx-Figure_3C-Unnamed_1

Genes (33): IKZF2 POLK CXCL8 USP32 SCRN3 STAU2 TBC1D15 PTGS2 NDUFA3 GBGT1 SLAIN1 TGFB1 CAPNS1 ZNF468 CASP3 RAP1B SLC12A2 IBTK MSRB3 TIMP1 ZNF83 ORC4 CHUK SLC35A3 MON2 BIRC2 GABPA HPGD C9orf72 GLS EHMT2 USP45 MRPL19
Column: Table1.xlsx-Figure_3C-Unnamed_4

Genes (158): CD27 ANKRD53 PHLDA1 SKIL PDCD4 DYRK2 SMC4 MBNL1 KIF21A CSPP1 TNFAIP8 ECT2 ACKR3 SLC30A1 PROK2 CD79A ATF1 AKAP7 TIMP1 ETNK1 DNAJB4 E2F2 BCL2L1 CD58 HMCN2 CASP3 CEACAM19 MBOAT7 GPAM RORC ATAD3A PPIG CYBA SMARCA5 CSNK2B UCHL5 VCPKMT CDK8 CPEB2 POLI RB1 DERL3 MYBL2 VPS52 MTHFD2 CCDC88B POC1B GCA GALR3 SLC5A5 PHF14 GMPR ACACB P2RX5 GLS SLK ASPH TMEM263 ADAM15 CASP8AP2 ITGA4 HSPA13 SGSM2 TGFB1 ITGAV TRIM23 ENO1 NAPA MYOD1 SLC34A3 RAB2A SC5D FLNA TBC1D22B PYGB WNT10B FLVCR1 HAUS1 PLEKHF2 RRM2B NR4A1 EPOR WAS GSTP1 SCD NFE2 FZD6 BIRC2 LIN7A TIA1 UGDH CHAC2 MAN2B1 CEP44 PPP1R12A PLCB1 PMAIP1 COG6 ARHGAP12 RNF139 CXCL8 BMP7 ANXA3 ARHGDIA SGPP1 HIPK4 RNF138 TRPM6 INPP4B RAB18 TMX3 RPS6KB1 ALCAM HM13 MASTL HEATR5A CCNG2 GPCPD1 SETD5 TMEM64 SMOX TC2N EIF5A TENM1 ACSL3 HPGD ST8SIA4 FCHO2 IRF2BP1 TPSG1 BAG4 HMGB2 POT1 AHR HSP90AB1 E2F4 ARHGAP18 PTGS2 KLK3 EPHA8 GORAB CNN2 AP1AR FAS ATF2 LRRC43 LCORL CEBPZ CETN3 MS4A3 TMA16 CD226 ALDOA SLC12A2 ADAM9 SLC6A17 JAK2 PHTF2
Column: Table1.xlsx-Figure_3C-Unnamed_5

Genes (9): AHR USP1 CYP4A11 CHUK BCL2L1 BIRC2 CASP3 TGFB1 PTGS2
Column: Table1.xlsx-Figure_3C-Unnamed_6

Genes (12): GLS PTGS2 BAZ2B CASP3 RORC POLK AHR POLI HSP90AB1 EHMT2 RECQL TGFB1
Column: Table1.xlsx-Figure_3C-Unnamed_8

Genes (5): TGFBR1 TGFB1 CASP3 CXCL8 PTGS2
Column: Table1.xlsx-Figure_3C-Unnamed_10

Genes (8): PTGS2 RB1 TGFBR1 POLI AHR TGFB1 POLK CXCL8
Column: Table1.xlsx-Figure_3C-Unnamed_11

Genes (128): CDK8 GPCPD1 UGDH TRPM6 AHR SMC4 USP1 ARHGAP12 ORC4 CD58 RRM2B POC1B TC2N ECT2 CETN3 PTGS2 DNAJB4 DYRK2 POT1 SLK PPIG LCORL MON2 INPP4B HAUS1 TENM1 TBC1D15 ITGAV ATF1 ACKR3 TMEM263 RECQL STAU2 CXCL8 CASP8AP2 AP1AR SKIL RNF139 ST8SIA4 ZNF83 HMGB2 TRIM23 CCNG2 TNFAIP8 SC5D GCA MASTL ZNF468 POLK SLC30A1 ALCAM SLC35A3 CEP44 SCRN3 JAK2 PDCD4 AKAP7 TMA16 FCHO2 TFAM ASPH SLAIN1 CD226 CASP3 TIA1 RAB2A FZD6 POLI HPGD CEBPZ USP32 USP45 ACSL3 PHTF2 MBNL1 HEATR5A ANXA3 KIF21A PLEKHF2 ITGA4 BIRC2 GABPA SGPP1 FLVCR1 GORAB PMAIP1 ARHGAP18 RAB18 RAP1B IKZF2 PHF14 BAG4 MRPL19 RCN2 PIK3C2A ADAM9 CHAC2 SMARCA5 HSPA13 RPS6KB1 CHUK BAZ2B MTHFD2 PROK2 ETNK1 ATF2 MS4A3 CSPP1 VCPKMT RB1 PPP1R12A GLS RNF138 GPAM CPEB2 TMX3 COPS5 DNAAF2 UBXN4 LIN7A TMEM64 UCHL5 C9orf72 SLC12A2 IBTK FAS COG6 TGFBR1
Column: Table1.xlsx-Figure_3C-Among_the_194_DEGs_128_were_up-regulated_and_66_were_down-regulated

Genes (66): MYOD1 TGFB1 PLCB1 EPHA8 GSTP1 HIPK4 EHMT2 SCD HSP90AB1 ENO1 WAS P2RX5 NAPA CD27 BMP7 EPOR GALR3 HMCN2 ERP29 TIMP1 RORC VPS52 KLK3 EIF5A ADAM15 CD79A CYBA GMPR LRRC43 ANKRD53 E2F4 CAPNS1 CNN2 CCDC88B MBOAT7 NDUFA3 SMOX MAN2B1 E2F2 CEACAM19 PHLDA1 NR4A1 GBGT1 DERL3 SGSM2 ALDOA MSRB3 HM13 IRF2BP1 TBC1D22B TPSG1 ARHGDIA ATAD3A SETD5 MYBL2 CSNK2B BCL2L1 CYP4A11 NFE2 ACACB PYGB SLC5A5 WNT10B SLC34A3 SLC6A17 FLNA
Column: Table1.xlsx-Figure_3C-Unnamed_15

Genes (122): CSNK2B HSPA13 RAB18 MTHFD2 FLNA MBNL1 ATAD3A ARHGDIA HAUS1 ETNK1 DYRK2 UCHL5 EHMT2 CXCL8 MYOD1 ENO1 HSP90AB1 COPS5 BIRC2 ACSL3 CEBPZ GPAM SKIL POC1B ADAM9 TFAM ITGA4 CYP4A11 GSTP1 CHAC2 E2F4 ERP29 UGDH CD58 JAK2 RORC GABPA POLK CEP44 IBTK SGSM2 ALDOA IKZF2 PPIG ADAM15 SMARCA5 SCD TGFB1 CHUK GCA ATF2 ANXA3 BCL2L1 PDCD4 GPCPD1 TMA16 TGFBR1 CNN2 HPGD ASPH RRM2B DNAAF2 BAZ2B PTGS2 KIF21A ACACB RAB2A BAG4 SMC4 PPP1R12A RPS6KB1 HIPK4 SC5D USP32 ACKR3 MYBL2 HM13 DNAJB4 TBC1D22B PYGB ITGAV NR4A1 DERL3 CEACAM19 CD79A ST8SIA4 ORC4 CASP8AP2 C9orf72 CSPP1 FAS ATF1 POLI AP1AR TMX3 TIMP1 MASTL KLK3 PMAIP1 CASP3 RB1 CETN3 WAS AHR E2F2 CYBA CD226 CAPNS1 RNF139 CD27 USP1 SMOX MRPL19 RAP1B TIA1 ALCAM EPOR CDK8 EIF5A ECT2 TRIM23 BMP7
Column: Table1.xlsx-Figure_4A-Unnamed_9; Table1.xlsx-Figure_4A-Unnamed_17

Genes (18): ITGAV RB1 JAK2 CXCL8 GSTP1 TGFB1 CD27 HSP90AB1 RPS6KB1 PPIG BCL2L1 ITGA4 CASP3 ENO1 FAS FLNA TGFBR1 PTGS2
Column: Table1.xlsx-Figure_4C_D-Unnamed_1

Genes (7): TGFB1 CXCL8 FAS RB1 CASP3 GSTP1 JAK2
Column: Table1.xlsx-Figure_4C_D-Unnamed_2

Genes (8): RB1 FAS PTGS2 TGFB1 JAK2 BCL2L1 CASP3 CHUK
Column: Table1.xlsx-Figure_4C_D-Unnamed_3

Genes (7): FAS TGFBR1 JAK2 CASP3 CXCL8 PTGS2 TGFB1
Column: Table1.xlsx-Figure_4C_D-Unnamed_4

Genes (7): CASP3 RPS6KB1 PTGS2 TGFB1 CXCL8 CHUK JAK2
Column: Table1.xlsx-Figure_4C_D-Unnamed_5

Genes (9): CASP3 TGFB1 CHUK JAK2 TGFBR1 RB1 FAS CXCL8 PTGS2
Column: Table1.xlsx-Figure_4C_D-Unnamed_6

Genes (7): TGFB1 CXCL8 CASP3 TFAM JAK2 RPS6KB1 PTGS2
Column: Table1.xlsx-Figure_4C_D-Unnamed_7

Genes (6): HSP90AB1 CHUK PTGS2 CASP3 JAK2 TGFB1
Column: Table1.xlsx-Figure_4C_D-Unnamed_8

Genes (20): TGFBR1 JAK2 CHUK RB1 GSTP1 HSP90AB1 TGFB1 ITGA4 CASP3 CXCL8 CD27 FAS PTGS2 BCL2L1 TFAM PPIG ENO1 ITGAV FLNA RPS6KB1
Column: Table1.xlsx-Figure_4C_D-Unnamed_10

Genes (12): JAK2 BCL2L1 RPS6KB1 FAS GSTP1 ITGAV ITGA4 CASP3 PTGS2 TGFBR1 HSP90AB1 TGFB1
Column: Table1.xlsx-Figure_5A-Molecular_docking_scores_less_than_-4_kcal_mol_Fig_5A

Genes (13): RPS6KB1 TGFBR1 GSTP1 PTGS2 RB1 JAK2 TGFB1 HSP90AB1 ITGAV CHUK CXCL8 FAS CASP3
Column: Table1.xlsx-Figure_7-Unnamed_1

Genes (14): CXCL8 PTGS2 TGFB1 CHUK BCL2L1 ITGA4 HSP90AB1 ITGAV CD27 TGFBR1 RPS6KB1 CASP3 FAS JAK2
Column: Table1.xlsx-Figure_7-Unnamed_5

Paper: PMC11865046
